Paper: PMC9478359 (part 1 of 3)
Gene lists read by software from the paper's tables and supplementary files (Rummagene). Names were converted to human gene symbols, whatever the organism studied; row order is not kept.

Column: mmc7.xlsx-Supplementary_Table_9a-Supplementary_Table_9a_List_of_NDD-related_genes_among_CNV-affected_genes_CNVgenes_for_NDD_that_were_identified_by_PeakCNV; mmc7.xlsx-Supplementary_Table_9a-Unnamed_6
Caption: Supplementary data 7
Genes (24): PAFAH1B1 SLC25A1 SBF1 GABRA5 NRROS NDE1 DGCR2 MLC1 PER3 KIF1A UBE3A ANXA11 TUBA8 ATXN10 KCNA4 KIF1B GABRB3 NIPA1 TUBGCP6 PARK7 MAPT PRRT2 TMEM240 CAMTA1

Column: mmc7.xlsx-Supplementary_Table_9b-Supplementary_Table_9b_List_of_NDD-related_genes_among_CNV-affected_genes_CNVgenes_for_NDD_that_were_identified_by_PLINK; mmc7.xlsx-Supplementary_Table_9b-Unnamed_6
Caption: Supplementary data 7
Genes (222): WDR62 KIF1C PRICKLE1 VPS13C EXOSC3 SHANK2 HPCA FBXO7 SPG21 TMEM240 PHACTR1 XRCC1 BRAT1 TUBA8 VLDLR EIF3F ANXA11 SBF1 PIK3R5 CHD2 WDR73 MACF1 GABRA2 CEP55 MAPK10 MYT1L KIF1B DCTN1 TUBA1A HTT ARL6IP1 KANK1 ANO3 NTN1 TUBB2B GAL STUB1 WDR45B TUBGCP6 FGD4 ZFHX2 MECR MFN2 SOD1 DNAL4 CC2D1A PLCB1 PAX6 PREPL PARK7 ZNF565 KCNC3 SPTBN2 MPDZ ATCAY TRAK1 JAM2 CRBN NDE1 ASPA MCPH1 RFC1 TDP1 PIGG ARHGEF10 KCNA1 KIF2A WIPI2 PRX ATXN10 KCTD17 CCDC88C PLEKHG2 CACNA1A VAC14 ZFYVE27 VWA3B KMT2B ADAT3 TNRC6A AP4M1 ERLIN2 MLC1 DIP2B B4GALNT1 PDGFB KATNB1 SYNGAP1 WDR81 FUS MED17 CAMTA1 MFSD2A ST3GAL3 NPRL3 AGTPBP1 TMEM106B PAFAH1B1 SYNJ1 CHMP1A KCNMA1 ARL13B VAMP2 EDC3 SPG11 UBAP1 SLC6A3 PNKP TUBB2A CSTB EIF2AK1 DEPDC5 PRNP STIL RORA GNAL PRRT2 CHRNA3 TTBK2 GRIN2A CAPN1 CPLX1 CHRNA4 MBOAT7 MAPT NOL3 UBTF CSNK1D BCL11A CHCHD2 TSEN34 CTCF NBEA CCNF ATXN1 PER3 VPS35 SNCA UBE3A STX1B OPTN LAMA1 ITPR1 NIPA1 DAB1 PDXK TGM6 ALS2CL TSEN2 ZC3H14 VPS53 YIF1B GFAP PRKCG GEMIN4 MAG WWOX PDYN NCAPD2 DALRD3 ATXN7 REEP1 WNK1 ZFYVE26 TUSC3 NOP56 BDNF TRAPPC12 DDHD2 NECAP1 SEMA6B CPT1C DHDDS NUP62 SPTLC2 KCNQ2 ATP13A2 MAP1B AP5Z1 RARS2 DNAJC6 PHC1 ATXN3 TRAPPC6B PLA2G6 TENM4 SIGMAR1 CTNNA2 ZNF480 VCP FOXP1 VAPB DGCR2 VPS39 TARDBP ATL1 PFN1 COASY HSPB1 DDHD1 ENTPD1 CHRNA2 WDFY3 AIMP2 PLD3 KCTD7 EPB41L1 NFIA GUF1 GNAO1 PCYT2 CNPY3 TUBB4A MTMR2 SLC25A22 EFHC1 EEF2 ATP8A2 PRDM8 ANK3 KCNQ5 SLC1A1

Column: mmc7.xlsx-Supplementary_Table_9c-Supplementary_Table_9c_List_of_NDD-related_genes_among_CNV-affected_genes_CNVgenes_for_NDD_that_were_identified_by_SNATCNV; mmc7.xlsx-Supplementary_Table_9c-Unnamed_6
Caption: Supplementary data 7
Genes (26): ATXN10 MAPT MLC1 GABRB3 DGCR2 PAFAH1B1 KIF1A NRROS TMEM240 KCNA4 GABRA5 PER3 NDE1 UBE3A KIF1B TUBGCP6 ASPA SLC25A1 PARK7 CAMTA1 PRRT2 SBF1 NIPA1 TUBA8 ANXA11 WDR81

Column: mmc7.xlsx-Supplementary_Table_9d-Supplementary_Table_9d_List_of_NDD-related_genes_among_CNV-affected_genes_CNVgenes_for_NDD_that_were_identified_by_CoNVaQ
Caption: Supplementary data 7
Genes (144): PMPCA CCDC137 SIK1 RORB OPTN MCPH1 BDNF ERLIN2 PCYT2 FGF14 FGF12 SPTLC1 PIGG SHANK2 INF2 NCAPD2 WDR81 SLC6A3 PER3 CIZ1 KCNT1 TBP CSTB MYT1L TARDBP GEMIN4 ANXA11 SLC1A2 TSEN54 VPS53 SIGMAR1 LAMA1 SBF1 PRDM12 UBE3A NCAPH CSNK1D GABRA5 PER2 EIF2AK1 MAPT WDR45B PARK7 SETX CAMTA1 HTT SLC20A2 AP5Z1 HSPB1 NCAPD3 WNK1 TUBB6 ALDH1A3 VCP SLC1A1 JAM2 ANO3 UBAP1 AFG3L2 TMEM240 JPH3 PFN1 MPDZ THAP1 KIF1B VPS37A MLC1 DNM1 PIGC DGCR2 KCNA4 HNRNPU LMAN2L FMN2 ASPA VLDLR TNRC6A GABRB3 CRAT MFN2 DDHD2 KIF1C PRRT2 PDE10A CHMP2B BCL11A TBR1 GNAL EDC3 TUBB2A CCNF NPRL3 SLITRK1 SCN2A PREPL STUB1 TUBA8 SPTAN1 STARD7 CHRNA2 LAMC3 NRIP1 CCT5 SOD1 TUBGCP6 SLC25A1 PRDM8 WWOX WIPI2 NRROS LINGO1 PAX6 PDXK CC2D1A CRBN EML1 TUBB2B PIGP EXOSC3 ZNF480 RNF170 CPLX1 BHLHE41 AIMP2 ELP2 SYNJ1 ATXN1 ARHGEF10 CACNA1A NKX6-2 NBEA ITPR1 ERMARD ADRA2B NLGN1 SNCB NUP214 NDE1 PAFAH1B1 KANK1 TUSC3 NIPA1 ATXN10 KIF1A

Column: mmc7.xlsx-Supplementary_Table_9d-Unnamed_6
Caption: Supplementary data 7
Genes (143): LAMC3 SPTAN1 KCNT1 WDR81 TUBB2A TSEN54 CACNA1A KIF1A NDE1 CC2D1A PER3 SLC25A1 GNAL EDC3 VLDLR UBAP1 NCAPD2 NCAPD3 TUBB2B ALDH1A3 GABRA5 SLITRK1 CIZ1 JPH3 CCT5 KCNA4 CHRNA2 LINGO1 SLC1A2 ERLIN2 CPLX1 VPS37A PAX6 SHANK2 DDHD2 PREPL VPS53 WIPI2 WNK1 NKX6-2 WDR45B NBEA SBF1 NRIP1 NIPA1 NRROS MAPT LAMA1 INF2 MPDZ TUBB6 PARK7 BHLHE41 NUP214 BDNF STARD7 PRRT2 UBE3A RORB CSNK1D STUB1 EIF2AK1 WWOX PCYT2 AFG3L2 DNM1 PIGC ATXN10 EXOSC3 CCNF CHMP2B ZNF480 MYT1L HNRNPU THAP1 PMPCA ASPA NPRL3 ELP2 ARHGEF10 PDE10A PDXK SIGMAR1 KIF1C DGCR2 SLC20A2 TUBA8 SIK1 HTT SCN2A MCPH1 GABRB3 AP5Z1 RNF170 TNRC6A SOD1 SLC6A3 SETX PAFAH1B1 LMAN2L FMN2 PRDM8 NLGN1 PIGP FGF14 AIMP2 ANXA11 OPTN ANO3 SLC1A1 MFN2 CCDC137 SPTLC1 KIF1B CAMTA1 ERMARD CRAT ITPR1 TARDBP EML1 SYNJ1 TMEM240 TUSC3 HSPB1 TUBGCP6 CRBN PFN1 JAM2 TBP GEMIN4 TBR1 SNCB ATXN1 VCP NCAPH PER2 PRDM12 PIGG BCL11A CSTB FGF12 KANK1 MLC1

Column: mmc7.xlsx-Supplementary_Table_9e-Supplementary_Table_9e_List_of_NDD-related_genes_among_CNV-affected_genes_CNVgenes_for_NDD_that_were_identified_by_CNVRuler
Caption: Supplementary data 7
Genes (462): SLC1A1 NRIP1 SYNGAP1 SCAPER SETX FAT2 BHLHE41 KCNK18 CHRNA3 CYP2U1 REEP1 WDR81 TBR1 PRX FBXO38 RBM12 ATP13A2 ERBB4 KCNT1 EMX2 HSPD1 DNAJB2 SCN1A MAST1 SASS6 CPLX1 MAP1B TRPA1 RAPGEF2 TBP ZNF335 UCHL1 SLC44A1 ARV1 SLC6A5 HNMT PAFAH1B1 PRICKLE1 FGF12 ALDH7A1 WIPI2 SPG21 VPS13D VPS37A VPS39 ENTPD1 SYNJ1 SH3TC2 SPG7 FOXP1 B4GALNT1 GAD1 SBF1 MBOAT7 CHCHD2 STX1B TAF2 PPP2R2B LGI1 PER3 ZFYVE26 WNK1 JPH3 CERS1 TRPC3 CRAT CNTN2 NEUROD2 BCL11A UBA5 ARFGEF2 PRNP SCN11A TRAPPC6B KIF1B EIF3F KCNQ5 GRIN2B TNIK CEP85L MME ERLIN2 PRKCG CHMP2B KCTD7 ZIM2 TUBGCP6 DALRD3 PAX6 TRAPPC12 VPS35 AP4M1 PRKRA EML1 TM4SF20 PIGG SCN10A NBEA NOL3 FLVCR1 CPA6 NRROS SPTBN2 YIF1B WDR45B PREPL SPTLC1 ATXN7 VPS13C SPAST PNKP LITAF LRP1 SHANK2 STARD7 LINGO1 ATXN1 PHACTR1 ADRA2B DGCR2 TRIM2 CEP55 VAC14 ZNF423 GLDN TMEM63A ATL1 SAMD12 LAMA1 CC2D1A MYT1L PRDM12 DIP2B TENM4 CRBN MED23 TMEM240 XRCC1 SCN8A GABRB2 PCYT2 CHRNA2 VPS53 VLDLR RTN4IP1 ATXN3 SLC25A46 TUBG1 WWOX JAM2 CTCF CHD8 HSPB1 LAMB1 PIGP DNAJC6 GAL KCNA1 ARL13B KCTD17 SLC12A5 SLC18A2 FBXO7 SLITRK1 EDC3 NDST1 SNCA MCPH1 NOP56 GRIN2D EEF2 HSPB3 MED17 AMPD2 MTPAP ADAT3 COPB2 NECAP1 KCNA4 GEMIN4 SLC1A2 CHRNB2 SLC20A2 CCDC137 SEMA6B ARL6IP1 EIF2AK1 FRRS1L TSEN54 PLD3 ERLIN1 PDYN TUBB4A MPDZ ANO10 GABRB1 AIMP2 WDR73 CIC ATXN2 NPRL3 TSEN34 MECR STXBP1 MPZ GNAL GRM1 DDHD1 AIMP1 SLC25A22 CSTB CPT1C EPM2A PIGC TRIM71 SLC25A12 ANXA11 PDE10A CRB2 UBAP1 CACNA1A TUBB6 COLGALT1 DSTYK FOXG1 GFAP HCN1 DDHD2 AFG3L2 ASPM ATP1A2 ZFHX2 WDFY3 DEPDC5 NPRL2 HSPB8 KCNA2 EXOSC3 NCAPH DNM1 KCNQ3 SLC5A7 SPTAN1 IGHMBP2 SLC25A1 GRIA2 TSEN15 PRICKLE2 AGTPBP1 CACNA1E NIPA1 GLRB RAB7A ALS2 SCN2A CUX1 HTT PLEKHG2 TGM6 NEFH GUF1 MFSD2A CWF19L1 ARF1 NUP62 NTN1 KATNB1 PARK7 ADRB1 ZNF565 SCN3A MR1 CSNK1D ASCL1 PER2 CACNA2D2 DCTN1 GABRA1 ATAD1 CHN1 TUBA8 OPTN VCP PDGFB REEP2 TRAK1 SLC1A4 RORA NDE1 MAPK10 KIF2A AP3B2 MLC1 LRRK2 ESAM SNCAIP SPG11 GDAP1 FGF14 EIF4E INF2 FUS MACF1 KANK1 KCNQ2 VRK1 SLC6A3 ANG ATP8A2 BRAT1 REPS1 CCDC88C GIGYF2 ELP2 SERPINI1 NFASC MTMR2 MFN2 NCAPD3 ANK3 TSEN2 SLC9A9 ATXN10 BDNF ZFYVE27 PRRT2 GDAP2 KIF1A VWA3B CNPY3 PDXK ZC3H14 LMAN2L GABRG2 CRADD CNNM2 NGF RTN2 LRSAM1 TUSC3 SIGMAR1 ADD3 FMN2 VAPB DEGS1 MOG ST3GAL3 IMPA1 UBTF CA8 PINK1 GPR88 COASY NHLRC1 HPCA TBC1D23 STUB1 AP2M1 NCAPD2 CCT5 CUX2 SIK1 KIF1C NFIA TUBB2A ALDH1A3 UBE3A HCRT CTNNA2 FGD4 RB1CC1 TRIM36 PLA2G6 DAB1 TUBB2B PLCB1 ERMARD KCNMA1 ARHGEF10 HDC TMX2 TDP1 THAP1 SYT14 PCDH12 PMP2 YEATS2 EIF4G1 TUBA1A HNRNPU CAMTA1 LMNB1 CCNF ASPA KCNT2 CHRNA4 PRDM8 VPS11 GABRA5 EPB41L1 EGR2 CRY1 ATCAY XPR1 ANO3 TAS2R16 PFN1 KCNC3 GRID2 STIL PUS3 HYCC1 DNAL4 NLGN1 TARDBP CACNB4 GABRA2 AHI1 RARS2 SLC1A3 GLRA1 OCLN IRF2BPL SOD1 SEPSECS GABRB3 ATP1A1 ITPR1 CHMP1A TUBA4A RNF170 RORB NUP214 VAMP2 KCNB1 KCNC1 LAMC3 SPTLC2 CHD2 MAPT TTBK2 PIK3R5 HEPACAM TAS2R38 CIZ1 NT5C2 PMPCA PRSS12 TNRC6A ZNF142 AP5Z1 TMEM106B ALS2CL SNCB GRIN2A CACNG2 GNB4 TDP2 ZNF480 PHC1 NKX6-2 GRIK2

Column: mmc7.xlsx-Supplementary_Table_9e-Unnamed_6
Caption: Supplementary data 7
Genes (461): SLC18A2 SYNJ1 NGF ARV1 XPR1 WDR81 PAFAH1B1 NPRL3 PNKP RARS2 SCAPER WDFY3 TBR1 AMPD2 ELP2 YIF1B TBP ARL6IP1 STIL TNRC6A CHD2 TMEM63A SPTAN1 REEP2 AHI1 GABRA1 STUB1 CA8 DSTYK SERPINI1 CRAT CHRNA4 VPS35 CACNB4 KIF1C LAMA1 GRIK2 CACNA2D2 SEPSECS ZFYVE26 ATP13A2 TUBGCP6 PRSS12 DNAJB2 CNPY3 PIGP MYT1L GRIN2A MECR CTCF ARF1 ATCAY TSEN2 GRIN2D MCPH1 CRY1 ARFGEF2 AIMP2 FGF12 DDHD1 ADD3 TMX2 GFAP TAS2R16 CACNG2 KATNB1 TUBA8 WDR45B NOL3 PAX6 PFN1 KCNA2 MPDZ CHMP2B VRK1 FOXP1 ATP1A2 PLD3 LAMC3 SLC9A9 CHMP1A DNAL4 SNCB ARHGEF10 ATAD1 SLC12A5 KANK1 VPS53 DALRD3 GABRB3 AIMP1 MED17 CERS1 PRICKLE2 SIGMAR1 CAMTA1 EIF4G1 GAL GLRB SCN10A KCNMA1 TENM4 NFASC TUBA1A MME HSPB3 ESAM TAS2R38 PRDM8 PRKCG SAMD12 MFN2 BHLHE41 GABRB2 PMP2 EML1 DNAJC6 ST3GAL3 ANXA11 STX1B SLC1A1 NCAPD3 PIK3R5 RB1CC1 SLITRK1 CCT5 TRIM36 NT5C2 CACNA1E GEMIN4 OCLN UBA5 SLC5A7 LMNB1 ANO3 HTT PDE10A HNRNPU EIF3F PRDM12 CRADD ZNF142 KCNQ2 ASCL1 GUF1 EIF4E NUP214 OPTN IRF2BPL SCN1A KIF2A GRIA2 TRIM2 SYT14 EGR2 ALDH7A1 KIF1B PDXK TBC1D23 RTN4IP1 SPAST SOD1 IGHMBP2 PRKRA REPS1 TDP2 SPG21 NOP56 ANO10 HNMT UBTF SLC25A46 LGI1 CCDC88C CWF19L1 ATXN3 ATXN10 VLDLR KCNT2 PCDH12 STARD7 SIK1 LMAN2L HSPB8 CHCHD2 PDYN PDGFB FBXO7 HDC CNTN2 VAPB JPH3 FRRS1L ANK3 TUBB4A WDR73 PER2 ZNF480 AGTPBP1 CCDC137 TRPC3 CIC DDHD2 EXOSC3 ARL13B GDAP2 NCAPD2 FOXG1 KCNQ5 HEPACAM CHD8 PHC1 VPS37A FUS GLRA1 STXBP1 SCN2A NRIP1 NEFH MBOAT7 VPS13C EEF2 DNM1 CHRNA2 TAF2 SEMA6B PRRT2 ANG ITPR1 MR1 TNIK SLC1A2 HCN1 AP4M1 MTMR2 PREPL INF2 AP5Z1 PMPCA B4GALNT1 EPB41L1 CRBN VPS39 EDC3 VCP PIGC TGM6 TUBB2B DAB1 TRPA1 CHRNA3 CTNNA2 KCNA1 GRIN2B TUBA4A EPM2A GNB4 COLGALT1 LINGO1 NTN1 LRP1 LAMB1 GPR88 RAPGEF2 PRNP MAST1 MAPT HPCA NKX6-2 NEUROD2 FMN2 ASPM RORA PLA2G6 WIPI2 CC2D1A ASPA CUX2 DGCR2 TSEN15 ATP8A2 NECAP1 CACNA1A XRCC1 CPT1C SLC1A4 BDNF RTN2 MACF1 RNF170 PPP2R2B NFIA MLC1 ZC3H14 IMPA1 DEPDC5 FGD4 PCYT2 ATXN1 CNNM2 ZNF423 GABRG2 PER3 EIF2AK1 EMX2 HSPD1 KIF1A KCNB1 ADRB1 GRID2 CRB2 GABRA5 LITAF MOG TRAK1 SBF1 RORB ZNF335 NPRL2 HYCC1 TTBK2 SPTBN2 ALDH1A3 MAP1B ZFHX2 NCAPH SLC6A3 PRX TMEM106B WWOX TUSC3 REEP1 CPA6 SCN3A SYNGAP1 TARDBP SPG7 SLC25A12 UCHL1 NDE1 MTPAP LRSAM1 ATXN2 SLC25A1 TRAPPC6B RBM12 ZIM2 PLCB1 TRAPPC12 DIP2B GIGYF2 NIPA1 ATL1 PARK7 AP2M1 LRRK2 SCN11A SPTLC1 SH3TC2 CUX1 CYP2U1 SNCA VAMP2 AFG3L2 CPLX1 TUBB6 NLGN1 SPG11 SASS6 KCNC1 KCNT1 KCTD7 ERMARD SLC20A2 COASY SLC6A5 BRAT1 SLC1A3 CEP55 VPS13D FLVCR1 MPZ TM4SF20 PRICKLE1 CCNF ADAT3 PUS3 TDP1 NRROS CSTB KCTD17 PLEKHG2 DCTN1 GLDN ATXN7 HSPB1 KCNK18 PHACTR1 ERBB4 YEATS2 GABRB1 CHRNB2 ERLIN1 MFSD2A ZFYVE27 CHN1 SPTLC2 RAB7A NBEA ALS2CL GAD1 SCN8A AP3B2 SLC44A1 TUBB2A BCL11A KCNC3 THAP1 TSEN34 COPB2 TSEN54 VAC14 KCNQ3 FGF14 TUBG1 ALS2 CIZ1 CEP85L ERLIN2 WNK1 VPS11 ENTPD1 DEGS1 SETX TMEM240 GNAL PIGG CSNK1D SHANK2 ZNF565 SLC25A22 FAT2 GDAP1 NUP62 GABRA2 UBE3A JAM2 KCNA4 GRM1 FBXO38 MED23 PINK1 MAPK10 UBAP1 HCRT NDST1 TRIM71 SNCAIP VWA3B NHLRC1 ATP1A1

Column: mmc8.xlsx-Supplementary_Table_9a-Supplementary_Table_9a_List_of_BSG_among_CNV-affected_genes_CNVgenes_for_NDD_that_were_identified_by_PeakCNV
Caption: Supplementary data 8
Genes (180): NRXN1 GABRD TUBGCP6 TAOK2 PLEKHG5 SNURF OTUD7A KANSL1 TTLL1 MAPK8IP2 BCL9 KLHL22 TTC34 SNRPN PAFAH1B1 TMEM240 NIPA1 PNPLA5 RTN4R UBE3A ELP4 CLIP2 PPARA DVL1 SHANK3 CFAP74 SLC7A4 CRHR1 DENND6B SULT4A1 PRRT2 ASPHD1 ABR GABRG3 LZIC LRRC74B OPN4 VWA1 NRG3 NAXD PEX26 MTERF4 CAMTA1 VWA3A UVSSA GABRB3 PEX10 MAPT SBF1 MAPK3 PIGZ MTMR10 ASPNAT MOSMO MSRA TLCD3B HIRIP3 KLF13 ARL14EP BMERB1 SHISAL1 IMMP1L FLCN BDH1 TUBA8 LINC02210-CRHR1 TOM1L2 CDK11B PNPLA7 DYNLT2B UBE4B NICOL1 CDK11A ATP11A MED9 MPRIP DOC2A MKRN3 LZTR1 RAB36 AIFM3 PRXL2A SELENOO EFCAB6 MAPK11 MBD5 NDN CHRNA7 DNAJC24 SRR SNCG DGCR2 CHD5 KCTD13 ACAP3 MLC1 BCR CDHR1 CEP19 MARF1 MPPED1 DYDC2 UQCRC2 CLSTN1 GNAZ NELFA YWHAE CEP104 SCNN1D PI4KA HERC2 ALKBH5 LLGL1 AJAP1 RGR CROCC2 TPRG1L RERE SLC45A1 LDB3 YPEL1 ARHGEF7 CRK TAFA5 SEZ6L2 FAN1 STX1A SGSM2 GHITM TMEM278 PANX2 PRKCZ SEPTIN5 FGFR3 ATXN10 GID4 DRC3 MPPED2 CAPN10 MAPK1 UBXN7 GRID1 OTOS PLCH2 MPV17L GNB1 YPEL3 VPS37D ATP4B ACOT7 RSPH14 FMO5 MORN1 NPIPB5 GABRA5 KIF1A RAI1 KIF1B FBXO45 RABL2B CCSER2 SENP5 MCF2L DLG1 PRODH RTL6 ZDHHC8 NSMF CACNA1B EIF4H LIMK1 DGCR6 ANKRD65 SMG6 PANK4 PER3 KCNA4 PPP6R2 DCUN1D2 DCDC1

Column: mmc8.xlsx-Supplementary_Table_9a-Unnamed_7
Caption: Supplementary data 8
Genes (183): CFAP74 AIFM3 TUBGCP6 DRC3 SEZ6L2 FGFR3 SLC45A1 NDN MAPK1 ZDHHC8 MTERF4 PNPLA5 VPS37D OTUD7A NRXN1 GABRG3 TAOK2 ASPNAT BMERB1 CEP19 AJAP1 ATP11A PEX26 SRR CLIP2 DCDC1 MCF2L CRHR1 LDB3 SHISAL1 HERC2 SBF1 RTL6 ACOT7 FMO5 ASPHD1 DENND6B TADA2A CHRNA7 MBD5 RSPH14 GTF2I NICOL1 KLF13 YPEL1 LLGL1 BDH1 UBXN7 ARL14EP PRRT2 PANX2 MED9 TOM1L2 PRKCZ CDHR1 MPV17L GABRB3 SHANK3 RABL2B MKRN3 NIPA1 SGSM2 PIGZ EFCAB6 GID4 VWA1 FBXO45 MOSMO KCNA4 KANSL1 MLC1 OPN4 MAPK11 DNAJC24 CDK11A SELENOO MARF1 KLHL22 ALKBH5 HIRIP3 RAI1 UBE4B ANKRD65 SLC7A4 ARHGEF7 GRID1 UQCRC2 DVL1 MAPT OTOS MAPK3 TAFA5 SENP5 GNAZ TUBA8 UBE3A TUBGCP5 PPP6R2 RTN4R DOC2A BCL9 TLCD3B SYNRG PLEKHG5 DGCR2 YPEL3 NPIPB5 SNRPN PLCH2 CAMTA1 TPRG1L ACAP3 PPARA GABRA5 SNCG ATP4B PI4KA PAFAH1B1 DYNLT2B PNPLA7 ATXN10 DGCR6 VWA3A MORN1 CLSTN1 MPPED2 UVSSA KIF1A GNB1 LZIC PER3 STX1A TTLL1 MSRA BCR TMEM278 DLG1 FAN1 RAB36 SULT4A1 NELFA PRODH MAPK8IP2 RERE EIF4H CRK NBPF12 CEP104 CHD5 PEX10 CAPN10 IMMP1L PANK4 CDK11B LIMK1 RGR DYDC2 KCTD13 NRG3 TTC34 YWHAE MPRIP TMEM240 SMG6 DCUN1D2 CCSER2 FLCN GHITM MPPED1 PRXL2A NAXD KIF1B GABRD NSMF SCNN1D DCAF5 ELP4 SNURF MTMR10 PAGR1 LZTR1 ABR CACNA1B

Column: mmc8.xlsx-Supplementary_Table_9b-Supplementary_Table_9b_List_of_BSG_among_CNV-affected_genes_CNVgenes_for_NDD_that_were_identified_by_PLINK
Caption: Supplementary data 8
Genes (2334): CPOX GRM7 ZEB1 ZNF236 STK35 SNRPN ENTREP2 DCTN2 NAV2 ABLIM2 PCLO PEX26 CHADL EXOC6B MISFA MT1M ATP13A2 GATM TNRC6A UBE4B L3MBTL1 SMIM45 MAPK8IP2 SMOX SBF1 ZBTB4 RANGAP1 SLIT1 ANKRD24 SELENOW PDYN USPL1 SLC6A9 ARHGAP33 NAP1L4 PRKAR1A DMTF1 CEP290 HECTD2 NTN1 SHANK1 GDA RAB4B ZNF507 SEZ6L C2CD3 MARK2 USP47 FBXL14 DYNC2LI1 CTCF EPN1 SLC36A4 NADK2 GOLM2 ICA1 CCDC144A PURG ADCYAP1 BBS1 AVL9 GALC NR2C2 AKAP8L ARHGAP44 TAFA4 ZFYVE27 PLEKHG3 CAPS2 LUC7L STRN3 GDAP1L1 TSPAN3 SCGB2B2 DROSHA ZNF586 OMG UBQLN1 KSR1 TMEM106B ZNF362 KLHL29 PDP1 ZFYVE19 HOXA4 PCNT ITPKA FAM124A HDAC11 RUNX1T1 PTBP2 PUM1 EIF3C ZNF24 VWA1 CLASP2 ZMYND12 RTN4 ZNF177 CSTF2T ADCK1 ARPIN-AP3S2 SCAMP1 KDM5A VEZT LCAT ERLEC1 GARIN5A ADAM22 CMIP ANKRD18A NF1 LMO1 YWHAH KLHDC1 CNTFR GPR135 RAB40C NSD3 PTPN23 ANKRD12 ASPHD2 NEIL2 PEG10 RPRML TRIP11 NFIA EYA1 C19orf44 BRSK2 BRD10 WNK2 SPNS2 ASCC1 ARL6IP1 SLC25A22 GNG7 BCAS3 MOCS1 FNTB KLHL22 GTF2IRD2B AK5 LCORL UNC13C ZNF662 ZNF208 CALCOCO1 PRKG2 ZFHX2 KIF1B OPRL1 ZNF596 ZNF852 CIRBP LNX1 ZNF30 NUDT3 ZFP69B NCBP3 ZNF880 TSC22D1 PRP4K KCNAB3 ZNF324 LCOR LUZP1 TTBK2 BAIAP2 CBARP SCAF1 DNAI4 TRPV1 SEMA6B SYN3 ANKRD6 SCNN1D PDP2 PHACTR3 GNA12 DLGAP1 LRRC23 CFAP70 ZNF234 ZNF264 GALNT15 TCAIM ABCA5 DLG2 ACSS1 OAZ2 ADARB2 SLC35F4 ZNF235 DDN PITPNB SERHL2 PDIA2 PRRT2 KIAA0232 TTC7B TSSK3 MTMR10 KIF21A EHBP1 ABHD12 PDZRN3 PCDH7 DNAH11 LKAAEAR1 PYGM RGS9 ZNF709 PPP1CB MYO18A TMEM130 ZNF135 TMEM240 ZKSCAN2 MAPK7 ZNF721 APLP1 GHRHR SCRT2 SMIM29 ENTREP1 VPS41 CRH BSCL2 GAS2L1 STX8 ZNF442 STOX1 DVL1 RWDD2A GPBP1 FAM220A IL34 CPT1C GTF2H1 RUFY2 WDPCP SPAG8 NLGN2 RANBP3 TTLL1 DCTN6 DSCAM ZNF529 PTK2B NTRK2 TLE4 TMEM42 LARGE1 MRFAP1 PER3 NAP1L5 FBXO42 ADGRV1 LYPD5 ALMS1 C19orf47 HP1BP3 RBFOX3 TRAPPC12 CHAT FAM149B1 HIRIP3 PSD3 TBC1D17 HK1 PRPSAP2 DDRGK1 ZFR2 SSBP2 PRB2 RTN1 ALDH5A1 OLFM2 OGG1 CASD1 SYT5 BMERB1 SLC38A3 ITIH2 INO80B EIF4H RASA1 CCDC149 SIRPA PRDM2 ADCY1 ZNF365 ELMO1 RNF169 USP8 PSIP1 KLHL7 SETD5 ZNF214 SNPH ENKUR NICOL1 EML2 RAB11B R3HDM2 ZNF329 UNKL MORN1 KANK4 NUBPL PI16 EME2 PRRT3 GRB10 USP5 ZNF680 ODAD4 DNAH6 VWA5B1 MGAT3 NPHS1 HEXIM2 EBF4 WDR35 PPP1R12C TACC1 CLDN12 ERC1 IQCE RUNDC3A RGS12 SLC35B3 STON1-GTF2A1L SYT3 PPP4R2 CCZ1 UVSSA DMAP1 FAM171A2 TTC28 CEP104 SLCO1A2 SLC7A4 CEP68 ZNF514 ADD1 DIRAS1 SAFB2 BEST1 CHRM4 ZNF83 GNB5 CTNNA3 STX1B GZF1 ABCB1 USF2 AAK1 BDP1 CSGALNACT1 PPP2R2C S1PR5 SGIP1 PPP1R42 LIMCH1 CAMK1D MAP3K9 EXOC2 ZNF780B STX16 MMACHC FGFR3 PIAS4 TOM1L2 FXYD1 MTURN ZNF428 POLR2M NAGPA DNAH1 RALGAPB KIF2A AGAP2 RBFOX2 CCDC102B MAMSTR TRIM68 MIGA1 ZBED11 DGLUCY DRC4 DLK2 ZNF432 NOL4 PRNP JKAMP PEX10 CELF4 MMP16 URGCP RAPGEF5 FXR2 TBC1D15 LMF1 NT5C3B CCSER2 ZNF446 ATP2B2 VKORC1L1 BAIAP3 RMND5A VPS50 COL20A1 DCLK1 CAB39L ACYP2 ELMO2 PITPNC1 POLR2F C17orf114 DNAAF19 PRODH COBL POLK ZNF583 ZSWIM3 DTX3 PELI3 ACOT7 DNAJC7 ARMH4 SPAG6 ZNF576 DNAJC17 IQCK PHACTR1 PTPRS RSPH10B2 DRC1 ELAVL2 EXTL1 DOC2A ZNF599 TUBA8 HGSNAT SH2B1 STMN1 KLC4 SLC25A23 SART1 SPIRE1 DHX38 NMT2 COG7 CNTN1 DNAJC6 ZNF518A VWA3A MT1G TBCB SNAP91 HARBI1 RTN4RL1 NELL1 CNP RERE FLOT1 LMBRD2 ZNF181 ZMYND8 RNF103 CKAP5 ANO3 PCDH9 C4orf36 LRRC8B TSPAN19 CLUL1 SYNM C8orf34 RIMS1 GNE DDX1 RABL2B SPECC1L JAM2 CLPTM1 BTF3L4 BRD4 RBM5 ZNF160 CACNG8 DST ERMP1 SENP8 CNTNAP4 ATP1B2 BEND6 ANKRD36C ABHD2 SYNGR3 ARB2A CIMIP5 MYO10 TEX46 PCDH8 OPN4 CARNS1 B4GALT2 SETMAR SPEM1 ALDH6A1 KLHL25 LINC02210-CRHR1 ATP2B1 FAAH AMFR CDK11B DGCR6 POLN SPTBN4 POFUT3 MLF2 ZNF44 LRRTM1 TLE2 ADIPOR2 COL19A1 PICALM AP1G2 MON1B KCNH8 TCF25 FCSK MAPK8IP1 PHKB LIMK1 FAM178B RGMA WIPF3 ATXN7L3 FASTKD5 RNF227 C3orf18 CREBBP RBM48 NRXN3 KIF19 ZNF671 MYO5A NDEL1 RAB15 AGTPBP1 DLG4 SEZ6L2 CRHR2 BTBD7 SLC6A12 ZNF184 SLC2A13 THTPA DRC5 TBC1D19 CDC14B EPN2 PLK5 BEST3 PTMS FAM76A MPI ZNF500 MYCBP2 EVI5L SRGAP3 C9orf72 USP34 CATSPERG RASGRP3 DEPDC5 MTHFSD CAPRIN2 CCP110 ANKRD26 ZFYVE28 RAP1GDS1 APBB1 VPS39 ZNF112 APC2 SRI TPD52 ATAT1 PREPL CRNKL1 WSB1 ANKRD36 NRDE2 SLC22A23 TEX9 HEY1 GANC ATN1 OTOF HR SPAG9 SPTBN2 PARP6 GTF2H2C RAB18 TNPO1 NRIP2 DET1 NRIP3 VAPB DGKQ HOGA1 CACNB1 EVI5 TRIO WFS1 DNAH17 AMBN PLCB1 VPS13C HSDL1 SUGP2 SYT9 CEP89 ZNF419 BMPR1B FRS3 ADD2 ZFYVE26 LLGL1 USH1C DIP2C ZMYM2 IFTAP IFT172 DHX30 FPGT-TNNI3K AMBRA1 CC2D1A PNMA2 ALOX12B GAL3ST3 MTIF3 C3 ZNF614 SEPTIN4 SLC23A2 MED19 SLC6A13 DNAJC28 STAMBP GDE1 ZNF793 CMTM5 ZBED5 EFHC1 UBE3A NCAM2 RHBDD2 ZNF629 RAB28 TMEM94 LIN37 LMTK1 ACOT8 BRPF3 WAC VSNL1 FNBP1L SAMD4B PDE4B RNF141 MAP4 MRFAP1L1 RNF11 MORN2 PABIR1 PDE9A PRUNE2 GNB1 HSD11B1L TCFL5 EFCAB5 CCDC40 ZNF594 GGA3 TIMM21 OSBP2 KMT2B FAT3 FBXO41 SMG6 FKBP8 RADIL RASL10A GPATCH11 NPEPPS DZANK1 CMTM4 NETO1 NSRP1 LZTS1 ABHD14A-ACY1 FOXN2 SLC25A11 LPIN2 RPRD1A HIP1 SBF2 ULK2 ORC3 APBB2 C5orf22 SOX5 GIT1 PREX2 AIFM3 SELENOI NDUFA3 ZNF19 CYB5D1 TMED8 CHRNA2 DIP2B CACNG7 RAB26 MTSS2 MAG ASB13 GNG13 CABIN1 SLC47A2 USP42 GHITM CCDC91 POLR2I MYO9A PLA2G6 SNTA1 MATCAP1 WDR37 ZNF747 ZCCHC17 MAPKBP1 MT1X MON1A TUBB2A DTNB NEIL1 PPP3CB CLIP2 ZNF718 MAU2 MDH1 FOXRED2 ZNF835 SUN1 UBALD1 ZNF415 SEPTIN7 IFT27 CFAP53 C17orf75 SYT17 SEMA4D KLHL32 WWOX DCUN1D4 ACBD7 EIF4ENIF1 CTXN1 RAB12 ANKS3 KIAA1586 SNCA ZNF174 SLC44A3 CFAP74 SEMA6D CHGA GOLGA8B DNAJB4 KDM1B HMOX2 KCTD13 ME3 GDPD5 IST1 KCNH5 MGA CACNA2D1 ENOPH1 PUS7L NFX1 GRID1 TTC23L B3GAT2 DOP1A TRIM23 CCDC146 BAP1 KIAA0586 KCNA5 ZNF580 ZNF528 SNX14 PMS2 GPR162 ANKRD23 PEX12 ATXN1 PDCD7 C17orf107 AKTIP CTBP1 CCDC13 ERI3 PHLPP2 DYNLRB2 CSMD1 ZFP30 DBP CDH4 TIMM10B TSC2 SFTPC NCOR1 TGFB3 FRMD3 TBC1D14 RGS11 TMEM278 EPM2AIP1 FSD1 PEX14 SGSM3 NAA60 DNAJC24 C10orf105 PHF14 AARS1 ELP4 FUT8 RDH12 OCIAD1 CLU NFAT5 SPTBN1 GID4 ZNRF3 RHOBTB2 CDK5R1 RUNDC3B KIF6 STON1 ATP5IF1 ZNF224 NACAD GGT7 MAST3 DGCR2 AGPAT3 RBM6 MT1F CACNA2D3 MAP1B TTC19 RFFL BRD9 NEURL4 PIGG MYH7B DCT AKAP9 SAMD14 TNRC6C ZDHHC20 PIP4K2C XRRA1 PRR36 PARP16 REEP1 CACNA1A RHOT1 CNTN6 AP4S1 FRA10AC1 CALM2 KCTD17 AP3S2 TASOR CRBN ZNF626 PPM1B USP49 EIF4G3 ZSWIM8 CYB5R2 UMAD1 GPR62 IBTK SLC4A1AP FGFRL1 GRAMD2A CRHR1 CALB2 CCDC7 KHK TMEM67 SLAIN1 DCTN5 ZNF350 NR2C1 ZNF540 POU6F1 CHRNA4 MAP3K7 CCDC157 DNAAF8 GRIP2 IP6K2 MAP3K12 RFX3 APBA2 ANKS1A ZNF233 NRXN2 LRRC8D ERCC6L2 PRCD STX12 MOBP CCR10 DMTN LRIG1 FN3KRP AP2B1 PDZRN4 ZNF280D TPGS2 SMIM5 SERINC4 CLIP4 RNF220 WDR59 ZNF660 NPM2 TMEM151A SECISBP2 CLEC16A EFS BTD ADAMTS10 PITPNA MBNL2 SLC27A1 NRSN2 ARHGEF25 IRAK1BP1 MPRIP ISLR2 MT1A TRMT61B NIPA1 USP48 NECAB3 KIAA0319L PDPK1 RAPGEFL1 FRY OSBPL1A TET3 CWC27 AEBP2 PPP1R8 TMEM234 STMN4 NEMF CLSTN3 GLYR1 DHFR2 SNAPC3 CDS2 STPG1 ING4 GALNT16 LZIC SPATA6L YWHAQ RBPJ PEBP4 PCM1 MINDY2 ABHD14A ZNF141 C19orf12 TUBB4A GOLM1 HSF4 WDR82 CARMIL3 HYDIN SNRNP70 LRRIQ1 GOLGA7 G3BP2 LRTM2 TFEB NSF LZTS3 ASPDH MLLT1 PRKCG TGFBR3L SLC29A4 ARL13B C2CD2 CLN8 FPGT WNT3 MARF1 PLEKHG5 VPS53 ZFR ROBO1 TUBB3 SMARCC2 FLYWCH1 KCNC3 KLHDC2 CTC1 RPAIN TPRG1L GLS2 ARHGAP35 SETBP1 SIRT2 SLC48A1 MPDZ SAXO5 CAMK2B JAKMIP1 MOB3B MYEF2 AVP CHGB TTLL5 COPS7A TSEN2 CILK1 FCHSD2 MAPK8IP3 FBXL5 FRMD4B DPYSL5 ZNF304 ELFN2 CEP112 AHSA1 TIGD7 BEND5 DPY19L3 NCDN GFM2 PPP1R21 KCNA6 SLC25A27 SEPTIN5 NDRG2 VIPAS39 KBTBD11 FBXO11 CTXN2 LMO3 PTGR2 CSNK1G1 ZSWIM9 RAD52 GJB6 B4GALNT1 ANO8 CLVS1 KCNN1 ZSCAN32 ZFYVE9 CLHC1 SPATA7 GNAI1 SENP6 DNAI7 AKIRIN2 ANKRD40 MTMR6 ARK2C SOX6 CACNA1I DOCK9 ZNF512 LHFPL4 ZNF225 PLCE1 CPNE9 ASB8 IFT140 TMTC1 ATRN CPLANE1 PRKAR1B PPFIA2 ZNF713 NOL4L SYNJ1 CRYBG3 ARMC12 SUPT3H AP3M2 PSME3IP1 CILP2 CCDC158 BMAL1 GPALPP1 THRB SCIN CPLX1 ROBO2 FAM131C DMPK PICK1 COG6 DYNC1I1 ZDHHC17 CLOCK SPIRE2 MAPT DUSP8 PIAS2 RAP1GAP STRADA SLC24A4 TCTA TPPP TOLLIP RFX7 TRAPPC13 RALBP1 ADAP1 RIMKLA KDSR CDHR1 EXOC6 ATL1 MTMR3 ABHD17B DAB1 ANKRD29 SPATA31F3 ZHX3 MTMR2 GOLGA8A DLGAP4 PEX5 DIO2 ATP6V0A1 ESF1 CPQ THAP8 FKRP RNF103-CHMP3 CALCOCO2 PPP6R2 FAM217B YPEL1 GNAO1 RTKN LYRM2 CCDC127 HMG20A CDK14 ULK4 DNHD1 NRXN1 AQP1 HAP1 TRAPPC6B ALDOC CSAD NR2F1 CPSF6 CCNY SRRM2 LRRC75A TMEM74B PANK4 WDFY3 L3MBTL2 GRM5 CCSER1 HSPH1 CFAP184 ZNF610 SLC13A5 ZNF606 APP ZNF391 DCTN1 UNC13A ZNF776 ZNF436 CIMIP2B RAPGEF3 ANKRD39 VAMP1 JPH4 ZNF554 DDHD2 MINDY4 VPS26A TNKS DIP2A LRRC7 FNDC3A NPTN FAM227A SEZ6 EPS15 MAP1A CELF6 ZMYND11 STOML1 HMBOX1 GNAL MEIS2 NDRG3 FBXO10 C6orf89 TAOK2 ZNF821 RBM26 VAMP2 IFT38 ELAVL4 PRMT2 ELP3 CLSTN1 ARHGAP21 SHISA6 CABYR MCPH1 VSX1 CCDC30 NDRG4 BBS4 SRD5A1 LIPT1 SPEF1 LRPAP1 DNAH9 AKAP3 NSG1 RSF1 EPHA6 TNPO2 ADAD2 IFT88 DRC3 POMT2 CYP26B1 ENO2 ETNK1 KIF1C NRN1 PTPRG ACOX3 BPTF SOX10 CIDEA ZNF638 RAB11FIP4 METRN HERC3 PBLD ASPHD1 FRMD5 ZDHHC8 RRP8 NINJ2 PACRGL DDX19A CCDC106 POMK TP53BP1 ATCAY TARDBP MRPL35 CLASRP GRM2 CDKL1 CTNNA2 CORO6 TMEM222 NSFL1C MBD1 ZFYVE16 SMAP1 P4HTM KIAA1549L DAAM2 HOPX SPIN1 DEXI RAB22A PGAM2 ZNF197 PCGF3 CRTC1 SNX32 PTPDC1 PPP1R12A TMEM271 MGRN1 CFAP61 BBS9 BTBD9 ZNF232 MLC1 ADGRL1 MEGF11 PRPF18 NECAP1 NBEA PRPF8 TESPA1 TNRC6B CPEB3 RCAN2 SPESP1 CORT ZFP3 SREBF2 ACTR10 SGSM1 RIMKLB SUN2 YWHAE CTNND2 KATNB1 CC2D2A MEAF6 ENDOV WSCD1 TUBG2 EFCAB6 C9orf85 TMEM150C SIRT5 S100PBP POLR2B ZNF451 SRRM3 CCZ1B PPM1K TSGA10 MDGA1 CIAO3 CRELD1 MAGI1 CCDC88A MAP2K5 HLCS KPNA6 CIMAP1D NFS1 UBE2W EXD2 GAS7 CBX5 TRPV3 HNRNPA1L2 LOC730098 CYB5D2 DZIP1 LZTFL1 ANKRD65 STAM LENG8 FBXO25 TTC21A KCNA1 RIPOR1 ZNF573 KCNQ2 CAMSAP3 RND2 EDNRB CDADC1 CLDN10 TSPOAP1 ZNF649 CFAP69 TTC8 ATP6V1E1 ARID4A PRICKLE1 FOCAD GFAP HNRNPH3 STXBP6 SLC6A15 WDR45B ATF7 ADGRL3 CAND2 YIPF7 MICALL2 KATNAL2 CFAP90 ZNF527 KTN1 PKD1 NFIX CNDP2 CFAP52 CHD6 ST6GALNAC5 RASGRF1 ITPR2 SEPTIN3 IDNK SLC35E3 STAU2 VAPA BTBD10 ASPNAT KLHL27 RNF6 DOCK3 RNF111 KANK1 MAP1LC3B PHC1 NKIRAS1 CCDC66 MBOAT2 SPTLC2 CHMP3 DNAAF9 IFT43 ZMIZ1 MAP7D1 RALGAPA1 PNPLA6 SEC22C HIF3A ZNF302 CSMD2 SCRN1 TOB2 PCDH15 ZSCAN18 XPO7 SLC9A5 KCNQ5 KLHDC3 MAPK11 PAX6 BBS2 DNASE1 RASSF8 FGD4 DLGAP2 SSX2IP PAFAH1B1 MAP2K4 EHD3 DMAC2L GKAP1 PDE1B SNURF ZC3H13 CHURC1-FNTB PROKR2 PLA2G4B RBM4B SRR NEDD4L EFHB ZNF613 ANKDD1A SGTB TTC34 TMEM107 SLC8A1 AHDC1 GALNT8 NOMO3 MPL MARK4 SLX4 KRIT1 TBC1D20 KIF16B MACF1 RAB6A PAQR3 DNAJA1 LAMP5 RAB1A ADCY3 ACO2 SON CCDC6 UQCC1 RIC3 SOD1 SYNGR1 KIDINS220 GPR146 DCAF5 ZFP90 CDIP1 PRPF39 LONP2 FEZ2 TH TUB VLDLR DENND5A HCN2 ZNF566 ATP6V1H LGI4 TTC17 FZR1 ZNF324B HPCA ITFG1 ATP8A1 CAPN3 SLCO4A1 STMN3 ZNF283 CELSR3 BSDC1 MAGI2 PTPN5 VPS4A MMD2 TMT1A STARD13 TRIM3 RABEP1 TERF1 SLC2A11 ABHD17A MTCH1 PRX RNF144A DRD5 GNG3 CCDC171 CEP250 ABAT YAF2 MSANTD1 NISCH AREL1 AFTPH PATJ ATG13 DEAF1 ATP9A SIRT3 SH2D6 DCAF10 AP2A2 ARHGAP12 SORCS2 SLC1A1 ZNF562 FAN1 GABRA2 ENDOU HDGFL3 SNX1 MBP DTNBP1 PDE6B PALS2 CCDC175 RNF38 LRRTM3 RGP1 WDTC1 ZNF25 ZNF326 PHKG1 GPRC5B PAQR4 DLEC1 SHANK2 MORN4 LRRD1 IRAG1 PPP2R3C ZNF493 NOL3 HRH3 FBF1 IZUMO4 DYRK4 ERBIN MARCHF8 PPM1A ANKIB1 SEC14L5 CNTN4 TRPM3 ZKSCAN3 LRRC28 PEX1 PIK3R1 ZNF780A TEX2 TEKT1 EXOC1 TMEM175 ELMOD3 NCOA1 LUC7L3 ADCYAP1R1 CDYL2 NEBL KDM4B SLC8A3 MICU1 ARPP21 GORASP1 CPNE2 RTF1 COPS2 MADCAM1 EPB41L1 CREB5 GABRD BTBD3 ZMYM6 MAPDA ZNF429 DOCK5 MTCL2 PDE1C WDR93 CSTF3 CARMIL1 CCDC25 SLC12A1 CACNB2 PPP1R9B CKMT2 MAST4 NPRL3 DNAL4 VMAC CELF1 TESK1 FGF22 TLE5 RAB11FIP3 PNISR MARCHF2 NFU1 DYNLRB1 ZNF708 SLC35A1 TVP23C NEO1 ZNF227 VPS35L PRKACB TRAF6 HDHD2 CAPS RAB3IP KMT2D ATP6V0C CFAP36 CLTC BCKDHB PIANP PLEKHA7 ZNF205 ACBD5 FAM187A ACAP3 CAPN7 SPATA22 KIF5A MDGA2 SEC61A2 PDXDC1 AKAP10 EPB41L3 FRMPD2 SLC6A20 TMEM50B AZIN2 DMWD GARRE1 KCNS2 ZMAT4 ITPK1 SHC2 ERLN ARHGEF18 OTUB2 SLC25A51 SAMD13 ZNF287 SNX15 DOHH ADCY2 CDK10 CFL2 HABP4 PIK3R3 KIZ LRRC1 CBLN2 SLC11A2 ZNF559 SHD AKAIN1 VWA3B FAM135A LMBR1L CHMP4A LIAT1 ZNF875 MEIS3 DNAI1 ZNF138 FAM222B FAM167A STUB1 NPAS3 EXOC7 PDE2A GFOD2 SCFD2 HID1 TMIE PAN2 TMEM231 TCF12 SLC25A16 NEK3 COL9A3 DNAJC12 FBXL18 DHDDS FAM229A MLIP NXPH1 TOP2B C16orf89 TACR2 NOVA1 AGBL4 ATP8A2 USP54 KCNK10 LRRC4B NICN1 CSRNP2 SGSM2 NCKIPSD TUBGCP6 SLF1 UEVLD MED29 CRTC3 CAMTA2 TMEM8B TUBB2B FBXO7 SLC22A17 TTLL7 ZNF699 COPS5 DENND5B SLC14A1 DNAJB5 MTFR1L ZC3H7B KIF5B GNAS CNR1 ST3GAL5 LDLRAD4 CGREF1 INTS1 GPR75 TENM4 ANKRD17 MPP2 RSKR CDK20 RNF157 ZC2HC1C PALM FAM13A GALK2 RAI1 FXYD7 PIN1 KLHL35 HACD3 LRRC40 FAM219B ZNF273 PHF21A PRMT8 ANK3 FAM171A1 GCK MAN1C1 KMT5B ATP1A3 ZNF333 NELFA NLRP1 PIP5K1C TERF2IP ABCA3 DTNA MAN2A2 ZNF615 GOSR1 KNOP1 GRIK1 PRELID3A MIER3 FBXO31 UBE2O TRMT44 ZNF347 FBXL16 WHR1 ZNF582 MTX3 ZNF609 CSDC2 WDR19 RMDN3 SPECC1 MLH3 RNF123 JMJD7-PLA2G4B PTPRM VWA7 GRK4 USP33 NR1D2 LHFPL5 GIPC2 RSBN1L FEM1B GPLD1 DEMA1 KCTD7 GNG8 DUSP18 TCP11L1 CFAP99 RHBDL1 WNK1 ZNF846 PRKCZ SAMD8 MACO1 IGLON5 CRAMP1 METTL4 JMJD7 SMOC1 SLC22A8 PPP2R5D GOLGA4 ZKSCAN7 CIMIP6 SLC52A3 ZNF343 DOC2B CBFA2T2 DKK3 TUSC3 ZKSCAN1 MAPK1 ZNF853 CALM3 CNIH2 ASAH2 AUTS2 MTERF1 SFXN5 MPPED2 SLMAP HECW1 ANKFY1 SMPD3 PTPRA SPHK2 HNRNPDL RANBP6 ARHGEF33 PRTFDC1 CLIP3 BBOF1 MFN2 HNRNPUL2 MORF4L1 AFMID TAOK1 PCSK1 L3MBTL4 MTREX ZSCAN20 RNF112 PSMC1 DEPP1 KLHL8 FNDC5 SLC25A40 ITPR1 KIF13B ATAD2B LRRC51 GNPTG SYNJ2BP-COX16 TSPAN13 NUDCD3 MACROD2 CNDP1 SLC5A11 PSEN1 RBAK-RBAKDN TVP23A C2orf42 BTBD2 TMEM266 PPP5C RNMT AGO3 VPS9D1 RNF8 GTF2F1 ZNF226 ASIC2 MYT1L TSNAXIP1 PDS5B HOMER1 KCNQ4 LDB3 DDX17 ZNF414 NDUFAF5 CNGA4 ABR TJAP1 ZCRB1 CAMKMT PIK3R2 ATG4C RPS6KL1 LRRC73 CELF5 GPHN RASSF2 ZNF546 GNA11 PPP2R1A BCL2L13 C19orf73 ARNT2 LZTR1 TLCD4-RWDD3 SNX22 PENK AP3D1 NKAIN4 SH3BGR RLIG1 TMX4 STX4 SPOP SNX13 MTCL1 NFIB MTRR GRID2IP ZBTB8A ENHO MNT FOXK1 R3HCC1 KAT2B ATF7-NPFF TBC1D24 RFX2 FAM161B KDM4C DCDC1 INPP4A ZNF169 CFAP299 SYN2 DAAM1 ZNF358 EXOC3 UNC5C GAREM1 ASPA CABP7 TRIM13 YLPM1 TMEM151B MROH8 CLDND1 SMARCAD1 TTLL9 IQSEC3 CAMTA1 MLLT3 THNSL1 MAPK8 ZNF221 RNF41 SRSF12 CHL1 TEF RAB5B HHATL SUPT6H CTR9 UBA3 CYP4F11 AMPH ZC3H14 LINGO3 EML5 HTT ROGDI CACNA1G USP31 FDX2 ZNF382 ZNF154 EPHA10 MINK1 CAMKV SLC45A1 TMEM128 SERPINA3 MRTFB SPIDR POU6F2 MARCHF6 WIPI2 DGKZ RSPH9 ZNF76 TJP2 SOX8 ERCC4 PPFIA3 FERRY3 TLN2 RGS6 TVP23C-CDRT4 SAFB C1orf216 NOMO1 PDZD2 NPTXR TSPYL5 TESK2 RRAGD OSBPL2 BBS10 EFCAB7 SGK2 SS18L1 RPS6KA5 PLCH2 CACNA1C TUBA1A ADM5 ZNF789 UBE2D4 PAF1 GRIN2A PNMA8A B4GALNT4 PTCD2 FAM234A CDK11A NTRK3 NAPB IMMP1L ZMIZ2 CRMP1 DPP8 GBA2 ARL17A CDC50A ANKRD13B RAB2A SLC44A5 CES4A SHLD3 THRA PPARA PXK TAF3 HERC2 VXN CEND1 FTO SDC3 ABCA8 MIPOL1 PIAS1 DRC7 CSTPP1 EED CHRM1 PDE4A BANP SYNGAP1 AP1B1 ZNF555 RNF216 MLLT10 ZNF318 EMSY SSBP3 FAXC CDC37L1 DNM1L GASK1A SPMIP6 CHRNA7 PHF24 ZNF559-ZNF177 SRRM5 SUGP1 THBS4 ACYP1 FAM234B SLX4IP ZFAND4 ZNF284 APOL4 PDE8A DNAH12 FRMD4A DPF1 MPHOSPH8 FAM107A ZNF35 GUF1 EML6 ARRB1 CBX6 PDXP APTX SUGT1 CERS4 CHKA MAPK10 KIF27 TMEM165 AJAP1 EFNB3 CLCN6 DPYSL2 OSCP1 GET1 AP5M1 ARHGEF10 INSR CA7 STRN4 BCR MTUS2 SPRYD3 EXOG LRATD1 HMGN3 CEP295 PHAF1 LRRC36 KIAA1328 METTL16 PRDM8 KRABD2 VPS35 ADRA1A ART3 PIPOX AIRE ABCD4 FAM219A DACT3 DNAL1 RBFOX1 BCL11A CACNA1D CHMP5 WBP2NL PITPNM3 AMER2 ELAPOR2 NPR2 RCBTB1 ANGEL1 SORBS1 SLC30A4 ZNF571 PLEKHA5 CADPS ZNF33A DICER1 TMEM63B CASKIN1 TMEM9B ZNF133 TJP1 MAP4K3 MOCS2 ASAH2B TCEA2 ATXN3 ZNF155 BRSK1 CRK ZNF565 SPG11 FHIP1B REEP3 PRORP SDR39U1 SH3GL3 TRAK1 TMEM91 AMZ2 MADD MON2 NUMA1 ZNF665 ABHD12B GABARAPL1 FOLH1 ZNF37A ITGB8 GH1 RAC1 UBE2QL1 DDX42 ALDH4A1 ZNF75A SMARCA2 DDX24 TMEM17 DHX29 RXRB SLC4A8 DOCK7 WIZ ZNF772 HDAC5 PHF2 FAM50B IRGQ SETD2 TCF20 ARHGDIG CDS1 MSRA ABCC12 PWWP3A PTPRD C2CD4C INCA1 CPEB2 TUT4 CAMK2G ZNF23 TNNI3K CHD9 NIPAL3 KCNIP4 CHD5 TK2 SHF PPFIA1 KAZN NEK10 CTRC CASC3 PIGL PAK5 PDK2 URGCP-MRPS24 DPH1 RPP14 ATXN10 PFKM GPR3 JMY GLIS3 HAGH ZNF132 PDE4D C1QL3 CAMKK1 DHX57 SPRYD7
